Paper: PMC8202205 (part 3 of 10)
Gene lists read by software from the paper's tables and supplementary files (Rummagene). Names were converted to human gene symbols, whatever the organism studied; row order is not kept.

Column: NIHMS1706275-supplement-Table_S1.xlsx-Mesend_D2_-_Def_End_D4-ENSEMBL
Caption: the differentiation process by an assay for transposase accessible chromatin with high-throughput sequencing (ATAC-seq) (**Table S1**)
Genes (2496): A2ML1, A4GNT, AADACL4, AADAT, AARD, AASDHPPT, ABCA1, ABCA13, ABCA4, ABCA6, ABCB5, ABCC4, ABCG1, ABCG2, ABHD11, ABHD2, ABHD4, ABRA, ABTB2, ACAA2, ACACB, ACKR3, ACO1, ACOT12, ACOT13, ACOT7, ACOX2, ACSL1, ACSL3, ACSS3, ACTBL2, ACTC1, ACTL7B, ACTN1, ACTR3, ACVR1, ACVR2A, ACVR2B, ADAM10, ADAM18, ADAM23, ADAM28, ADAMTS17, ADAMTS18, ADAMTS20, ADAMTS9, ADAR, ADARB2, ADCK1, ADCY1, ADCY2, ADD1, ADD3, ADGRB3, ADGRF1, ADGRG1, ADGRL3, ADGRL4, ADGRV1, ADPGK, ADRA1A, ADRA1D, AFF1, AFF2, AFF3, AGA, AGPAT4, AGTPBP1, AGTR1, AHCYL1, AHI1, AHNAK, AICDA, AIRE, AJAP1, AKAP7, AKIRIN2, AKNA, AKT2, ALDH18A1, ALDH1A1, ALDH8A1, ALG10, ALK, ALKAL2, ALOX5AP, ALPP, AMBRA1, AMFR, AMOTL1, AMPH, AMTN, ANAPC4, ANGPT2, ANGPT4, ANGPTL1, ANK1, ANK2, ANK3, ANKDD1A, ANKFN1, ANKFY1, ANKK1, ANKMY2, ANKRD11, ANKRD17, ANKRD30A, ANKRD31, ANKRD44, ANKRD46, ANKRD50, ANKRD6, ANKRD7, ANO10, ANO4, ANO6, ANXA1, ANXA10, ANXA5, AOAH, AOPEP, AP1S3, AP3B1, AP3S2, AP5Z1, APBA2, APCDD1, APOA1, APOBEC4, APOLD1, APP, AQP12B, AQP6, ARAP2, ARB2A, ARFGAP3, ARG1, ARHGAP10, ARHGAP18, ARHGAP22, ARHGAP23, ARHGAP24, ARHGAP31, ARHGAP39, ARHGAP40, ARHGAP42, ARHGEF10, ARHGEF10L, ARHGEF28, ARHGEF3, ARHGEF4, ARHGEF7, ARID1A, ARID1B, ARID5A, ARID5B, ARL14EP, ARL15, ARL4A, ARL4C, ARL5C, ARL6, ARL6IP6, ARMC6, ARMCX3, ARNT2, ARRDC4, ARSB, ARV1, ARX, ASAP1, ASB5, ASH2L, ASRGL1, ASTN1, ASTN2, ATE1, ATG4B, ATL2, ATOH1, ATOSA, ATP10B, ATP12A, ATP13A3, ATP1A1, ATP1B2, ATP4B, ATP5F1A, ATP5MC3, ATP5PF, ATP6V0D2, ATP6V1G3, ATP6V1H, ATP8B4, ATPAF2, ATPSCKMT, ATXN7, ATXN7L1, AUTS2, AVPR1B, AWAT1, B3GALT1, B3GALT2, B3GLCT, B3GNT2, B4GALNT2, B4GALT1, B4GALT5, BACH2, BANK1, BARHL2, BARX1, BBOX1, BBS10, BBS9, BBX, BCAR1, BCAS1, BCAT1, BCHE, BCKDHB, BCL2, BCLAF1, BCOR, BCR, BDH1, BDKRB1, BDNF, BEAN1, BEND3, BEND5, BEST2, BFSP1, BFSP2, BGN, BICC1, BICD2, BICRA, BIN1, BIRC6, BLM, BLTP3B, BMERB1, BMP2, BMP3, BMP4, BMPER, BNIP3L, BOLA3, BPIFA2, BPIFB2, BPNT2, BRAT1, BRINP1, BRINP2, BTAF1, BTC, BTG3, BTRC, BUD13, C10orf120, C11orf87, C11orf96, C12orf42, C14orf39, C19orf25, C1QTNF3, C1orf87, C1orf94, C3orf22, C4orf33, C5orf46, C6, C6orf118, C6orf89, C7, C8B, C8orf34, C8orf82, CAB39, CABCOCO1, CACNA1D, CACNA1E, CACNA2D1, CADPS2, CAGE1, CALCRL, CALN1, CAMK2D, CAMK4, CASD1, CASK, CATSPER2, CBARP, CBLB, CBLN1, CBLN2, CBY2, CC2D1A, CCBE1, CCDC125, CCDC138, CCDC141, CCDC175, CCDC178, CCDC186, CCDC188, CCDC197, CCDC25, CCDC60, CCDC63, CCDC71L, CCDC81, CCDC85A, CCDC90B, CCDC93, CCK, CCKBR, CCL16, CCL2, CCN2, CCN3, CCNB3, CCNE1, CCNG1, CCNY, CCPG1, CCSER1, CCSER2, CD160, CD1D, CD28, CD34, CD53, CD6, CD82, CD83, CD99L2, CDC42BPA, CDC42EP1, CDC42EP4, CDCA2, CDCA7, CDH10, CDH11, CDH12, CDH13, CDH18, CDH2, CDH20, CDH4, CDH8, CDH9, CDK1, CDK14, CDK15, CDK19, CDK20, CDK2AP1, CDK5R1, CDK6, CDKN2B, CDS2, CEBPA, CELA3B, CELF2, CELF4, CELSR1, CENPC, CENPE, CENPK, CEP135, CEP164, CEP19, CEP78, CEP89, CERKL, CERS3, CERT1, CFAP20DC, CFAP418, CFAP44, CFAP58, CFAP95, CFD, CFLAR, CGA, CGN, CHCHD3, CHD1, CHD6, CHD7, CHL1, CHMP1B, CHODL, CHORDC1, CHRM3, CHRM5, CHSY1, CILP2, CIMIP1, CIP2A, CKS2, CLASP1, CLDN14, CLDN18, CLDN23, CLDN24, CLEC16A, CLEC2L, CLIC2, CLINT1, CLIP2, CLNK, CLSTN2, CLTA, CLTRN, CLVS2, CLXN, CMAS, CMTM7, CMTR1, CNBD1, CNDP2, CNGB1, CNIH3, CNMD, CNNM3, CNOT10, CNOT11, CNOT2, CNST, CNTN1, CNTN3, CNTN4, CNTN5, CNTN6, CNTNAP4, CNTNAP5, COA5, COBL, COCH, COG1, COL12A1, COL13A1, COL15A1, COL18A1, COL19A1, COL1A2, COL21A1, COL22A1, COL23A1, COL24A1, COL4A1, COL5A2, COL6A6, COL8A1, COLEC10, COLEC11, COLEC12, COLQ, COMMD8, CORIN, COX16, COX18, COX6A1, COX7A2L, COX7B2, COX7C, COXFA4, CPA1, CPA2, CPA6, CPLANE1, CPLX2, CPM, CPNE4, CPNE8, CPSF4L, CPXCR1, CRADD, CREB1, CREB5, CREG1, CRHBP, CRIP3, CRISPLD1, CRISPLD2, CRTAM, CRX, CRYAA, CRYZ, CSMD1, CSMD2, CSMD3, CSNK1D, CSNK1G3, CSNK2A1, CSPP1, CST2, CST7, CTAGE9, CTDSPL, CTH, CTNNA2, CTNNA3, CTNNAL1, CTNND2, CTSC, CTSE, CTSO, CTSV, CTTNBP2NL, CTXN3, CWC15, CWC22, CWH43, CXCL13, CXCL14, CXCL17, CXCL2, CXCL6, CXCR4, CXXC4, CYFIP1, CYLC1, CYLC2, CYP19A1, CYP3A43, CYP8B1, CYRIA, CYSLTR2, CYYR1, DAAM1, DAB1, DAB2, DAB2IP, DACH1, DACH2, DACT1, DACT2, DAD1, DAP, DAPK1, DAZL, DCAF4L2, DCAF8L1, DCBLD2, DCDC1, DCHS2, DCLK1, DCLK2, DCLK3, DCSTAMP, DCT, DDHD1, DDIT4L, DDX10, DDX18, DDX60L, DEGS2, DENND2B, DENND2C, DENND4C, DENND5A, DENND6B, DEPDC1, DEPDC1B, DERA, DGKB, DHFR2, DHX35, DIAPH3, DIDO1, DIO2, DIP2C, DIPK1C, DIPK2A, DIRAS2, DISP3, DKK1, DKK2, DLC1, DLG1, DLG2, DLG5, DLGAP1, DLGAP2, DLST, DMRTA1, DMRTA2, DMXL2, DNAH7, DNAJB4, DNAJB9, DNAJC1, DNAJC10, DNAJC24, DNALI1, DNER, DNMT3L, DOCK10, DOCK2, DOCK3, DOCK4, DOCK8, DOK5, DOK6, DORIP1, DPF1, DPP10, DPP4, DPYD, DRC8, DRD3, DRD5, DSC3, DSEL, DST, DTD1, DTHD1, DTNA, DTNB, DTNBP1, DTWD2, DUSP22, DUSP26, DUSP29, DUSP4, DUSP5, DUSP6, DYNC1I2, DYNC2H1, DYNLL2, DYNLRB1, DYNLRB2, DYRK2, EBF1, EBF2, ECE1, ECRG4, ECT2, EDA, EDDM3B, EDIL3, EDN2, EDNRB, EEA1, EED, EEF1A1, EFNA5, EGFLAM, EGFR, EGLN2, EGLN3, EGR3, EHF, EIF2S2, EIF4E, EIF5AL1, EIPR1, ELAPOR2, ELAVL2, ELAVL4, ELF1, ELL2, ELMO1, ELOVL5, ELOVL7, EMB, EML5, EMP2, ENDOV, ENGASE, ENOX1, ENOX2, ENTPD4, ENTREP2, EPAS1, EPC2, EPHA3, EPHA4, EPHA7, EPHB1, EPHB3, EPM2A, EPM2AIP1, EPN1, EPS8L2, EPS8L3, EPYC, ERAP1, ERCC6, ERCC6L2, ERICH1, ERRFI1, ERVFRD-1, ERVV-1, ESRRG, ETAA1, ETFDH, ETNPPL, ETS1, ETS2, ETV1, ETV3, ETV5, EVC, EXOC4, EXPH5, EXT1, EXTL2, EYA4, EYS, F3, FABP12, FABP6, FADD, FAF1, FAM110C, FAM135B, FAM13A, FAM170A, FAM174B, FAM194C, FAM20B, FAM217A, FAM241A, FAM81B, FANK1, FAR2, FARS2, FARSB, FAT3, FAXDC2, FBH1, FBLN2, FBXL7, FBXO33, FBXO34, FBXO38, FBXO39, FBXO4, FBXO41, FBXW4, FBXW7, FBXW8, FEM1C, FER, FERMT1, FGA, FGD4, FGD6, FGF12, FGF13, FGF17, FGF18, FGF7, FGF8, FGFR1, FGFR2, FHIT, FHL2, FHOD3, FIGNL1, FILIP1, FLG2, FLNB, FLRT1, FLRT2, FLT1, FMN2, FMOD, FN1, FNDC3B, FOCAD, FOXA1, FOXB2, FOXE1, FOXI2, FOXJ3, FOXK1, FOXN3, FOXP1, FOXP4, FOXQ1, FPGT, FRAS1, FRG1, FRMD1, FRMD3, FRMD4A, FRMD6, FRMPD4, FRY, FSCB, FSHR, FSIP1, FST, FSTL5, FTCDNL1, FTMT, FTO, FUT8, FXR1, FYB1, FYB2, FYN, FZD5, FZD8, G2E3, GABRA6, GABRB3, GABRG1, GABRG2, GABRG3, GABRP, GADD45A, GADL1, GALC, GALNT1, GALNT10, GALNT12, GALNT13, GALNT5, GALNT7, GALNTL6, GALR1, GAPVD1, GAREM2, GAS1, GASK1B, GATA3, GATB, GBA3, GBE1, GBP2, GBX2, GC, GCA, GCFC2, GCLC, GCLM, GCM2, GCNT1, GCNT2, GDA, GDF11, GDF6, GDF7, GDPD4, GDPD5, GEMIN8, GFI1, GFPT1, GGH, GHRH, GIMAP6, GIN1, GJA1, GJB5, GJB6, GJD2, GLI3, GLIS3, GLRA1, GLUD2, GLYCTK, GMNC, GMPR, GNA14, GNAI3, GNAL, GNAQ, GNAS, GNE, GNGT1, GNL2, GNLY, GNPAT, GNRH1, GOLGA7B, GOLIM4, GOLM1, GOT2, GPAM, GPAT3, GPAT4, GPBAR1, GPC1, GPD2, GPM6A, GPR107, GPR132, GPR135, GPR141, GPR149, GPR151, GPR160, GPR176, GPR19, GPR31, GPR45, GPRC5B, GPX2, GRAMD2B, GREB1L, GRIA1, GRIA3, GRID2, GRIK2, GRIN1, GRIN2A, GRIN2B, GRIP1, GRIP2, GRM1, GRM3, GRM7, GRM8, GRXCR1, GSDMC, GTPBP4, GTSF1L, GUCY1A2, GUCY2D, GULP1, GYPA, GYPB, GYPC, GZMB, GZMK, H1-0, H3-4, H4C12, HAAO, HABP2, HACD4, HACE1, HAO1, HAO2, HAPLN4, HAPSTR1, HAS2, HAUS4, HBP1, HCN1, HDAC2, HDAC9, HDGFL1, HEATR5B, HELB, HELZ2, HERC2, HERC3, HES1, HEXB, HGF, HHAT, HHEX, HIF3A, HIVEP2, HIVEP3, HK2, HLA-B, HMGA2, HMGB2, HMGB4, HMGCS2, HMGN3, HNF1B, HNF4G, HNMT, HNRNPH2, HOXA1, HOXB1, HPD, HPS1, HPX, HS2ST1, HS3ST1, HS3ST2, HS3ST4, HS3ST5, HS6ST1, HS6ST3, HSF2, HSPA8, HTATIP2, HTR1A, HTR1B, HTR1D, HTR1E, HTR2A, HTR7, HTRA3, HYAL4, HYCC1, HYDIN, IBTK, ID4, IDO2, IDS, IFI16, IFIT1, IFNA2, IFNG, IFT81, IGF1, IGFBP7, IGFL1, IGSF10, IGSF11, IGSF21, IGSF9B, IKZF2, IL12A, IL12RB2, IL18BP, IL1RAPL1, IL1RAPL2, IL20RB, IL21, IL23R, IL36G, IL36R, IL6, IMPA1, IMPG1, INCENP, INPP4B, INPP5F, INPP5J, INSC, INSIG2, INTS15, IPCEF1, IPMK, IPO8, IQCK, IRF2BPL, IRGC, IRX1, IRX4, IRX6, ISOC1, ISX, ITGA6, ITGA9, ITGB1BP1, ITGB8, ITGBL1, ITLN1, ITLN2, IZUMO1R, JADE1, JAG1, JAK1, JAM2, JAML, JARID2, JAZF1, JCAD, JMJD1C, JPH1, JPH3, KARS1, KATNIP, KAZN, KBTBD13, KCNA5, KCNB2, KCNC2, KCND2, KCNG2, KCNH2, KCNH7, KCNH8, KCNIP2, KCNIP4, KCNJ1, KCNJ12, KCNJ16, KCNJ3, KCNJ6, KCNK1, KCNK10, KCNK12, KCNMA1, KCNMB2, KCNS3, KCNT2, KCNV1, KCTD1, KCTD12, KCTD15, KCTD16, KCTD3, KCTD8, KDM4B, KDM4C, KHDRBS3, KIAA0040, KIAA0319L, KIAA0408, KIAA1328, KIAA2012, KICS2, KIDINS220, KIF16B, KIF21A, KIF21B, KIF26B, KIF5C, KIF6, KIFBP, KIRREL1, KIRREL3, KLF12, KLF4, KLF5, KLF6, KLF7, KLHDC7A, KLHL1, KLHL13, KLHL18, KLHL2, KLHL25, KLHL29, KLHL41, KLK6, KMT2C, KRAS, KRT19, KRT8, KRT80, KRT84, KRTAP12-1, KRTAP19-8, KRTDAP, LAMA1, LAMA3, LAMB4, LAMC1, LARGE1, LCE1C, LCE5A, LCLAT1, LCMT1, LCORL, LCTL, LDLRAD3, LDLRAD4, LEO1, LEPR, LGALSL, LGI2, LGR4, LGSN, LHFPL1, LHFPL2, LHPP, LHX1, LHX9, LIFR, LINGO1, LINGO2, LIPG, LIPI, LIX1, LLGL2, LMBR1, LMNTD1, LMX1A, LNX1, LNX2, LPGAT1, LPP, LRATD1, LRATD2, LRCH1, LRFN3, LRFN5, LRIF1, LRP1, LRP6, LRP8, LRRC1, LRRC17, LRRC36, LRRC3B, LRRC4C, LRRC55, LRRC58, LRRC66, LRRC7, LRRC74A, LRRCC1, LRRIQ3, LRRK1, LRRN2, LRRN3, LRRN4, LRRTM3, LRRTM4, LRTM1, LTBP1, LTF, LUZP2, LY86, LYN, LYNX1, LYPD1, LYPD6, LYPD6B, LYPLAL1, LYZ, LYZL4, LYZL6, M1AP, MAB21L2, MACIR, MACROD2, MACROH2A2, MAD2L1, MADD, MAF, MAFB, MAGEB18, MAGEB2, MAGEB5, MAGI1, MAGI3, MAL, MAN1A1, MAN2B1, MANBA, MAP1B, MAP2, MAP2K6, MAP3K14, MAP3K21, MAP3K7, MAP3K9, MAP4, MAP4K3, MAPK10, MAPK8, MAPKAP1, MARCHF1, MARCHF11, MARCKS, MARK1, MAST4, MAT2B, MATCAP2, MAX, MB21D2, MBIP, MBL2, MBNL1, MBOAT1, MBP, MC4R, MC5R, MCC, MCF2, MCF2L2, MCM3, MCTP1, MCTP2, MDFIC, MDGA2, MDH1, ME3, MED6, MEF2C, MEGF10, MEOX1, MEP1A, MEP1B, METTL15, METTL9, MEX3D, MFAP3, MFAP5, MFGE8, MFHAS1, MGA, MGAM2, MGAT4C, MGMT, MICAL2, MIER3, MIPOL1, MIS18BP1, MITF, MKI67, MKLN1, MLLT10, MMD, MMEL1, MMP12, MMP21, MMS19, MMUT, MORF4L2, MOSPD2, MPP7, MPRIP, MPZL1, MRAP, MROH5, MRPL1, MRPL15, MRPL32, MRPL46, MRPL48, MRPL53, MRPS11, MRPS23, MRPS30, MRPS9, MS4A4A, MSANTD1, MSH6, MSMB, MSR1, MTA1, MTAP, MTERF1, MTFR2, MTHFD1L, MTHFD2L, MTMR11, MTMR12, MTMR14, MTNR1B, MTSS1, MTUS2, MUC20, MUC5B, MYB, MYBPC3, MYCN, MYEOV, MYF5, MYLK, MYLK3, MYO16, MYO3B, MYO5B, MYO7B, MYOF, MYOM2, MYOM3, MYRF, MYRIP, MYSM1, MYT1L, NAALADL2, NAF1, NALF1, NAV2, NAV3, NAXD, NBAS, NCAM1, NCAPG2, NCOA2, NCOA3, NCOR1, NCOR2, NCR1, NDFIP1, NDN, NDRG1, NDST2, NDST3, NDST4, NDUFA7, NDUFAF5, NEB, NEBL, NECTIN1, NECTIN3, NEDD1, NEK2, NEK7, NELL1, NENF, NETO1, NEURL1B, NEURL3, NFATC1, NFE2L2, NFIA, NFIB, NFIX, NFXL1, NGF, NGLY1, NID2, NKX2-8, NKX6-2, NLGN1, NLGN4X, NLRP7, NMBR, NMRK1, NMUR2, NOAZFP, NOBOX, NOCT, NOG, NOS2, NOX3, NOX4, NPAP1, NPAS2, NPAS3, NPEPPS, NPVF, NPY, NR0B2, NR4A2, NR4A3, NRCAM, NREP, NRG1, NRG3, NRIP1, NRN1, NRP1, NRP2, NRSN1, NRXN1, NRXN3, NSG1, NSG2, NT5C1B, NT5E, NTF3, NTM, NTRK2, NTS, NUAK1, NUAK2, NUDT1, NUDT11, NUDT12, NUDT4, NUMB, NUP210, NUP35, NUTM2A, NXF3, NXN, NXPH1, OCA2, ODAD2, OLFM3, OLIG3, OPCML, OPRK1, OPRM1, OR10Z1, OR13D1, OR2Y1, OR4C46, OR4E2, OR51Q1, OR5A2, OR5AC2, OR5D14, OR9G4, ORC4, OSR1, OSTF1, OSTN, OTOR, OTUD1, OTUD4, OTUD6B, OTUD7A, OXA1L, OXCT1, OXGR1, OXR1, OXTR, P2RY1, P2RY14, P3H2, PABIR3, PABPC1, PABPC4L, PABPC5, PACSIN2, PAFAH1B1, PAGE2, PAK3, PAK5, PALMD, PAN3, PARD3, PARD3B, PARM1, PARN, PARP11, PARP8, PAX1, PAX2, PAX6, PAX7, PBLD, PBX1, PCBP1, PCCA, PCDH1, PCDH10, PCDH17, PCDH18, PCDH7, PCDH9, PCDHGC3, PCED1B, PCGF5, PCID2, PCMTD1, PCNX2, PCSK5, PCSK6, PCTP, PDCD1, PDCD6IP, PDE10A, PDE11A, PDE3B, PDE4B, PDE4D, PDE4DIP, PDE8A, PDGFC, PDGFD, PDGFRA, PDHA1, PDHA2, PDHB, PDIA4, PDIA6, PDK4, PDLIM1, PDLIM5, PDS5B, PDSS1, PDZD2, PDZK1, PDZRN3, PDZRN4, PECAM1, PEF1, PEX1, PEX2, PEX39, PEX5L, PFKFB3, PFKP, PGRMC2, PHACTR1, PHACTR2, PHC2, PHF2, PHF8, PHKB, PHLDB2, PHLPP1, PI15, PIAS1, PIEZO2, PIGN, PIGP, PIK3C2G, PIK3CG, PIK3R1, PIN1, PIRT, PITRM1, PITX2, PJA2, PKD1L1, PKD1L3, PKHD1, PKIA, PKN2, PKNOX1, PKNOX2, PKP2, PLA1A, PLA2G4A, PLA2G4F, PLB1, PLCB1, PLCB4, PLCE1, PLCH1, PLCL1, PLCXD3, PLCZ1, PLD5, PLEKHA6, PLEKHA7, PLEKHD1, PLEKHM3, PLEKHS1, PLG, PLK1, PLK2, PLOD2, PLPP3, PLPP4, PLPP6, PLPPR1, PLSCR2, PLSCR5, PLXDC2, PLXNA2, PLXNA4, PLXNC1, PMFBP1, PMVK, PNLDC1, PNLIP, PNMA5, PNOC, PNPLA6, PNRC1, POC1B, PODN, PODXL, POF1B, POGK, POLN, POLR2M, POM121L12, POP4, POT1, POU1F1, POU2AF2, POU2F1, POU3F2, POU3F4, POU4F2, POU5F1B, PPARGC1A, PPARGC1B, PPDPFL, PPEF1, PPFIA2, PPFIBP1, PPFIBP2, PPM1A, PPM1H, PPP1R16B, PPP1R1C, PPP2CA, PPP2R1B, PPP2R2B, PPP2R2C, PPP2R3A, PPP3CA, PPP4R3B, PPP6R2, PRAG1, PRDM1, PRDM5, PRDM9, PRG3, PRICKLE1, PRIM2, PRIMA1, PRKCA, PRKCB, PRKN, PRLR, PRMT6, PRNP, PROSER2, PROX1, PROZ, PRR16, PRR20D, PRR20E, PRR5L, PRRT1, PRSS1, PRSS12, PRSS23, PSAT1, PSD3, PSEN2, PSKH2, PSMB1, PSMD12, PSMD14, PSME3IP1, PSMG1, PTBP2, PTCHD4, PTEN, PTGFRN, PTH2R, PTK2B, PTPDC1, PTPN12, PTPN13, PTPN3, PTPRD, PTPRE, PTPRJ, PTPRM, PTPRO, PTPRT, PTPRZ1, PXDNL, PXK, PXMP4, PYCR2, PYDC2, PYHIN1, QDPR, QKI, QPCT, QRFPR, QSOX1, QTMAN, RAB11FIP2, RAB17, RAB18, RAB19, RAB27B, RAB28, RAB31, RAB38, RABGAP1L, RAD23B, RAD51AP2, RAD51B, RAD54B, RAD54L2, RAG2, RALYL, RANBP9, RAP1A, RAP1GDS1, RAPGEF2, RAPGEF6, RARB, RASAL2, RASD2, RASEF, RASGRF1, RASSF2, RBBP6, RBFOX1, RBFOX2, RBM20, RBM43, RBMS1, RBMS3, RBMY1J, RBPJL, RBPMS2, RCN1, RCOR3, RDX, REDIC1, REEP5, REG3G, RELN, RELT, RERE, RESF1, RETREG1, RFC3, RFTN2, RFX3, RGMA, RGMB, RGS18, RGS22, RGS5, RGS6, RGS7, RGS7BP, RGS8, RGS9, RHBDL3, RHCG, RHOB, RHOH, RHOU, RHPN2, RIMS1, RIMS2, RIN2, RIPK2, RIPOR2, RIPPLY2, RLF, RMDN1, RND1, RNF144A, RNF148, RNF182, RNF213, RNF217, RNF32, RNLS, ROBO1, ROBO2, ROR1, ROR2, RORA, RORB, RPA4, RPAP3, RPIA, RPL22L1, RPN1, RPRM, RPS27A, RPS29, RPS4Y1, RPS6KC1, RPTOR, RRAGB, RREB1, RRP12, RRP15, RSKR, RSL1D1, RSPH1, RSPO3, RTL3, RTL4, RTL6, RTTN, RUNX1, RXFP1, RYBP, RYK, RYR2, RYR3, S100A14, S100A6, S100G, S1PR3, SALL1, SALL4, SAMD5, SASH1, SATB2, SAXO2, SAXO5, SBNO2, SCAND3, SCD, SCD5, SCEL, SCGB3A2, SCN2A, SCN7A, SCN8A, SCN9A, SCUBE3, SEC13, SEC22A, SEC61B, SEL1L, SEL1L3, SEMA3C, SEMA3D, SEMA3E, SEMA4D, SEMA5A, SEMA6A, SEMA6D, SENP5, SEPHS1, SEPTIN14, SEPTIN3, SEPTIN6, SERBP1, SERGEF, SERPINA1, SERPINB11, SERPIND1, SERPINE2, SERPINH1, SERTM2, SESN3, SESTD1, SETBP1, SETD5, SETMAR, SEZ6L, SF3A3, SFMBT1, SFMBT2, SFSWAP, SGCD, SGCG, SGK2, SGMS2, SH2B2, SH2D1B, SH2D6, SH3GL2, SH3GL3, SHCBP1, SHF, SHISA3, SHISA6, SHISA9, SHMT2, SHQ1, SHROOM1, SHROOM3, SI, SIPA1L2, SIPA1L3, SIRPB1, SKA1, SKAP2, SLC12A8, SLC13A1, SLC13A2, SLC13A3, SLC14A2, SLC15A1, SLC15A5, SLC16A1, SLC16A7, SLC17A5, SLC19A1, SLC1A1, SLC1A7, SLC20A2, SLC22A1, SLC22A2, SLC22A23, SLC22A4, SLC24A1, SLC24A2, SLC24A3, SLC24A4, SLC25A13, SLC25A24, SLC25A33, SLC25A36, SLC25A44, SLC28A3, SLC2A1, SLC2A13, SLC2A14, SLC2A3, SLC2A9, SLC30A5, SLC34A2, SLC35A1, SLC35F1, SLC35F4, SLC36A4, SLC37A3, SLC38A2, SLC38A4, SLC38A9, SLC39A10, SLC39A11, SLC39A8, SLC3A1, SLC40A1, SLC41A3, SLC44A3, SLC44A5, SLC46A1, SLC46A3, SLC49A4, SLC60A2, SLC6A15, SLC6A17, SLC6A20, SLC6A5, SLC6A6, SLC71A2, SLC7A14, SLC7A7, SLC7A8, SLC8A1, SLC8A2, SLC8A3, SLC9A9, SLCO3A1, SLIT1, SLIT2, SLITRK1, SLITRK3, SLN, SLX4IP, SMAD2, SMAD3, SMAD9, SMAP2, SMARCA1, SMARCA2, SMARCAD1, SMC2, SMIM12, SMIM13, SMIM15, SMIM21, SMIM3, SMLR1, SMYD1, SMYD2, SNAI3, SNRNP70, SNRPG, SNTG1, SNTG2, SNTN, SNX13, SNX18, SNX19, SNX29, SNX30, SOCS6, SORBS2, SORCS1, SORCS3, SORL1, SOX14, SOX17, SOX4, SOX6, SOX9, SP140L, SP4, SPAG16, SPAM1, SPARC, SPART, SPATA16, SPATA24, SPATA31G1, SPIDR, SPIN4, SPINK2, SPINK4, SPINK5, SPINK7, SPINT2, SPINT3, SPNS3, SPOCD1, SPOCK1, SPOCK3, SPON1, SPP2, SPRED1, SPRED2, SPRY2, SPRY3, SPRY4, SPTB, SPTLC3, SRD5A2, SRGAP1, SRGAP3, SRPK2, SRSF6, SS18, SSBP3, SSR1, SST, SSTR1, SSTR4, SSTR5, SSUH2, SSX2IP, ST18, ST3GAL1, ST3GAL6, ST6GAL1, ST6GALNAC2, ST6GALNAC5, ST7, ST8SIA4, STAB2, STAG1, STAT4, STAU2, STEAP3, STEAP4, STIM2, STK24, STK38, STMN2, STON1-GTF2A1L, STOX2, STPG2, STX4, STX8, STXBP5L, STXBP6, SUCLA2, SUCLG1, SUDS3, SUGCT, SUGP2, SULF1, SULF2, SUMF1, SUN5, SUPT3H, SUSD4, SV2B, SVEP1, SVOPL, SYCE1L, SYF2, SYNDIG1L, SYNJ1, SYT1, SYT6, SYT9, TAC1, TAC4, TACO1, TADA2A, TAF1B, TAFA2, TAFA4, TAFA5, TAGAP, TAL2, TAMALIN, TANC2, TANGO6, TANK, TARS1, TAS2R16, TAS2R7, TASL, TBC1D1, TBC1D14, TBC1D2, TBC1D22B, TBC1D31, TBC1D32, TBC1D4, TBC1D9, TBCA, TBCK, TBL1XR1, TBPL2, TBX18, TBX2, TBX3, TBX4, TBXAS1, TCERG1L, TCF4, TCF7L2, TCFL5, TCHHL1, TCIM, TCP11L1, TDRD12, TDRD7, TECRL, TEKT5, TENM1, TENM2, TENM3, TENM4, TENT5A, TENT5D, TERB2, TERF1, TESC, TET1, TET2, TEX13A, TEX13C, TEX47, TFAM, TFAP2C, TFB1M, TFCP2L1, TFEC, TFPI, TGFBR1, TGFBR2, TGM3, TGOLN2, THAP12, THOC1, THOC2, THSD1, THSD4, THSD7A, THSD7B, THUMPD3, TIAM1, TIMP4, TINAG, TINCR, TJP1, TLE1, TLE3, TLE4, TLL1, TLR3, TLR4, TLR5, TM9SF4, TMC1, TMCO1, TMED10, TMEM100, TMEM120B, TMEM132D, TMEM141, TMEM154, TMEM163, TMEM168, TMEM170A, TMEM18, TMEM181, TMEM182, TMEM185A, TMEM192, TMEM200A, TMEM200C, TMEM212, TMEM218, TMEM229A, TMEM232, TMEM233, TMEM245, TMEM260, TMEM273, TMEM37, TMEM47, TMEM63C, TMEM65, TMEM87B, TMOD1, TMPRSS15, TMSB4Y, TMTC1, TMTC2, TNFAIP3, TNFAIP8, TNFRSF11B, TNFRSF19, TNFRSF1A, TNFSF13B, TNIP3, TNP1, TNRC18, TNS1, TNS3, TNS4, TOB1, TOM1L1, TOM1L2, TOMM40, TOP1, TOP3B, TOPAZ1, TOX, TOX3, TP53INP1, TP53TG3B, TP63, TP73, TPCN2, TPD52L1, TPM1, TPO, TPRA1, TPRG1, TPTE, TRABD2B, TRAF3IP2, TRAF6, TRAM2, TRAPPC12, TRDN, TRHR, TRIB1, TRIM25, TRIM27, TRIM29, TRIM32, TRIM33, TRIM36, TRIM44, TRIM6, TRIM64C, TRIM71, TRIO, TRIP13, TRIQK, TRMT44, TRPC1, TRPM3, TRPM6, TRPS1, TRPV6, TSC22D2, TSEN15, TSHZ3, TSKU, TSLP, TSN, TSNARE1, TSPAN12, TSPAN18, TSPAN5, TSPAN8, TSPYL4, TSPYL5, TTC1, TTC23, TTC29, TTC39B, TTC7B, TTC8, TTPAL, TTYH1, TUBE1, TUSC1, TUT7, TWIST2, TXK, TYRP1, UBA6, UBAP2, UBE2E3, UBE2V2, UBE2W, UBE4A, UBL3, UBP1, UBXN8, UEVLD, UFM1, UGT2B15, UGT8, UNC13B, UNC13C, UNC50, UNC5C, UNC5D, UPF3A, UPRT, URAD, URI1, USH2A, USP25, USP46, UTRN, UTS2R, VANGL1, VAPA, VAV3, VCAN, VDAC1, VDAC2, VEGFA, VEPH1, VEZT, VGLL3, VIL1, VILL, VIPR2, VPS13A, VPS13D, VPS37C, VPS54, VRK1, VSIG10, VSTM5, VTA1, VWA1, VWA3B, VWA5A, VWA8, WASHC3, WDFY4, WDPCP, WDR27, WDR31, WDR72, WNK2, WNT5B, WNT9B, WSCD2, WWC2, WWOX, XAGE2, XIRP2, XKR4, XKR6, XPNPEP1, XPO1, XPO4, XPR1, XRCC4, XXYLT1, XYLT1, XYLT2, YAP1, YEATS4, YPEL2, YPEL5, ZBBX, ZBTB16, ZBTB20, ZBTB38, ZBTB40, ZBTB8A, ZC3H15, ZCCHC13, ZDHHC17, ZDHHC20, ZDHHC6, ZDHHC7, ZEB2, ZFAND5, ZFAT, ZFP36L2, ZFP64, ZFPM2, ZFYVE28, ZHX1, ZHX2, ZIC2, ZIC3, ZIC4, ZKSCAN7, ZMYND11, ZMYND8, ZNF133, ZNF169, ZNF175, ZNF18, ZNF20, ZNF267, ZNF274, ZNF277, ZNF326, ZNF385B, ZNF385D, ZNF407, ZNF420, ZNF462, ZNF468, ZNF474, ZNF486, ZNF516, ZNF521, ZNF560, ZNF592, ZNF608, ZNF611, ZNF614, ZNF621, ZNF626, ZNF648, ZNF697, ZNF765, ZNF804A, ZNF836, ZNF853, ZNF90, ZP4, ZPLD1, ZRANB3, ZSCAN22, ZSWIM2, ZZZ3

Column: NIHMS1706275-supplement-Table_S1.xlsx-Def_End_D4_-_Pre-hep_End_D6-ENSEMBL
Caption: the differentiation process by an assay for transposase accessible chromatin with high-throughput sequencing (ATAC-seq) (**Table S1**)
Genes (1296): A4GNT, ABCA1, ABCA4, ABCA6, ABCA8, ABCC12, ABCC4, ABCD3, ABCD4, ABCG8, ABTB3, ACAA2, ACER3, ACOT13, ACSL3, ACTB, ACTBL2, ACTN2, ACVR2A, ADAM9, ADAMTS16, ADAMTS17, ADAMTS18, ADAMTS19, ADAMTS20, ADAMTS9, ADAMTSL3, ADCY2, ADCY8, ADGRB3, ADGRG6, ADGRL3, ADGRL4, ADGRV1, AFAP1L2, AFF1, AFG2A, AGA, AGBL4, AGO2, AGR3, AGTR1, AHCYL2, AHR, AIM2, AJAP1, AK3, AKAP12, AKAP13, AKR1D1, ALDH1A2, ALDH1L1, ALG10B, ALG6, ALOX15B, AMER3, AMMECR1L, AMPH, AMTN, ANG, ANKRD10, ANKRD30A, ANKRD31, ANKRD44, ANKRD55, ANKRD7, ANKS1B, ANXA1, ANXA13, ANXA4, APAF1, APBA2, APBB2, APCS, APOA4, APOO, ARAF, ARAP2, ARFGAP2, ARHGAP10, ARHGAP15, ARHGAP18, ARHGAP20, ARHGAP21, ARHGAP22, ARHGAP24, ARID1B, ARID3B, ARL15, ARL4C, ARMCX3, ARRDC3, ARX, ASAP2, ASCL1, ASXL3, ATF6, ATG9B, ATM, ATOH1, ATP10B, ATP11C, ATP2B1, ATP6V1H, ATP8B4, ATP9A, AUTS2, AXIN2, B3GALT1, B3GALT2, BABAM2, BBOX1, BCAR3, BCAS4, BCAT1, BCHE, BCKDHB, BCOR, BFAR, BGN, BMP2, BMP2K, BMP4, BMPER, BNIP2, BNIP3, BPIFA2, BPNT2, BRINP2, BRINP3, BTBD7, BTG3, C11orf87, C12orf75, C1orf87, C3orf80, C4orf33, C6, C6orf118, C7orf25, C8B, C8orf76, C9orf57, CA1, CA10, CACNA1D, CACNA2D1, CAMK2A, CAMK2N1, CAMTA1, CASD1, CASP7, CBLB, CBLN1, CBY2, CCDC117, CCDC178, CCDC179, CCDC25, CCDC3, CCDC34, CCDC68, CCDC81, CCER1, CCK, CCNG2, CCT6B, CD109, CD28, CD2AP, CD5, CDC42EP4, CDCA2, CDCA7L, CDH10, CDH11, CDH13, CDH18, CDH2, CDH6, CDH8, CDH9, CDK14, CDK2AP1, CDK5RAP2, CDK8, CDKAL1, CDKN3, CDYL, CELF2, CEMIP2, CENPC, CENPO, CEP128, CEP44, CERKL, CFAP20DC, CFTR, CGGBP1, CH25H, CHEK2, CHL1, CHRNA6, CHST9, CKS2, CLASP1, CLDN18, CLEC14A, CLIC5, CLSTN2, CLU, CLVS2, CLXN, CMA1, CMC1, CNBD1, CNGA3, CNN2, CNOT6L, CNTN1, CNTN3, CNTN6, CNTNAP2, CNTNAP5, COBL, COBLL1, COL11A1, COL21A1, COL24A1, COL25A1, COL26A1, COL4A2, COL8A1, COLEC10, COLEC11, COLEC12, COMMD10, COP1, CPEB4, CPNE8, CPXCR1, CRADD, CREB1, CRYBA4, CRYM, CRYZ, CSMD3, CSNK1G1, CSRP3, CSTF2T, CTDSP2, CTDSPL, CTNNA2, CTSK, CTTNBP2, CWC22, CWC27, CWH43, CXCL12, CXCL13, CYFIP2, CYRIA, CYSLTR2, CYYR1, DAAM1, DAB1, DAB2, DAB2IP, DACT1, DAOA, DAPL1, DCAF4L2, DCAF8L1, DCBLD2, DCLK2, DCP1A, DDHD1, DDIT4, DDX10, DDX18, DEFB112, DEFB136, DENND2B, DENND5A, DENND6B, DES, DGKB, DGKK, DHFR, DHFR2, DIAPH3, DIO2, DIP2C, DIXDC1, DKK2, DLG2, DLGAP1, DMRT2, DMRTA1, DMRTB1, DNAH14, DNAI1, DNAJB4, DNAJB9, DNAJC1, DNAJC10, DNAJC12, DNAJC15, DOCK11, DOCK3, DOCK9, DOK5, DORIP1, DPP10, DRAM1, DSCAML1, DTHD1, DTNA, DTNBP1, DUSP1, DUSP10, DUSP26, DYNC2LI1, DYNLRB2, DYNLT3, DYRK2, EBF2, EBF3, EDEM3, EDIL3, EDNRB, EEA1, EEF1A1, EFNA5, EFR3A, EGFLAM, EGFR, EHBP1, EIF2AK4, EIF2S2, EIF4E, ELAPOR1, ELAVL2, ELFN2, ELL2, ELMO1, ELOVL6, EML1, EML6, ENGASE, ENO1, EPAS1, EPCAM, EPGN, EPHA3, EPS8L3, ERC2, ERCC4, ERP44, ESM1, ESRRG, ETS1, ETV1, ETV4, ETV6, EVA1A, EXO1, EXOC6, EXT1, EYA2, EYS, F13A1, F5, F8, FABP12, FAF1, FAM107B, FAM124B, FAM135B, FAM13C, FAM178B, FAM180A, FAM184A, FAM20A, FAM241A, FAM3C, FAM76B, FAM78B, FAM9A, FAR2, FBN1, FBN2, FBXL2, FBXL7, FBXO33, FGF1, FGF10, FGF14, FGF17, FGFR2, FGGY, FHIT, FIGN, FLG2, FLRT2, FMN2, FMNL2, FMO2, FMOD, FNDC3A, FNDC3B, FOLH1, FOXA1, FOXB1, FOXB2, FOXE1, FOXI2, FOXN3, FOXO1, FOXP1, FOXP4, FREM1, FREM2, FRG1, FRZB, FSCB, FSHR, FSTL5, FUT9, FYB2, FZD5, GABRB3, GABRD, GABRG1, GABRG2, GABRG3, GADL1, GALK2, GALNT12, GALNT2, GALNT7, GALNTL6, GALR1, GAP43, GAREM1, GAREM2, GARIN6, GASK1B, GATA3, GBA3, GBE1, GBP2, GCFC2, GCNT1, GDPD4, GFRA2, GFRA3, GFUS, GIGYF2, GIMAP6, GJB5, GLRB, GLS, GLT1D1, GLUD2, GLYCTK, GMDS, GNAL, GNAQ, GNE, GNGT1, GNS, GOLGA4, GOLIM4, GOT2, GP2, GPAM, GPAT3, GPC5, GPC6, GPM6A, GPR141, GPR149, GPR158, GPR26, GPR37, GPRC5C, GRAMD2B, GRAMD4, GREB1L, GRIA1, GRIK2, GRIP1, GRIP2, GRK4, GRM3, GRM6, GRM7, GRM8, GSC, GSK3B, GSTA4, GUCA1C, GULP1, GYPA, GYPC, GZMB, H2AP, HACE1, HAPSTR1, HAUS1, HCN1, HDAC2, HDAC9, HDX, HECW2, HELZ, HES1, HEXB, HGF, HHIPL2, HIBADH, HIPK2, HJURP, HK2, HLCS, HMCN1, HMGB4, HMGCS2, HNF1A, HNF1B, HNF4G, HNMT, HS3ST1, HS3ST4, HS3ST5, HS6ST1, HSBP1L1, HSD17B7, HSP90AA1, HSPA13, HSPA1L, HSPA8, HSPH1, HTR1B, HTR2A, HTR2B, HTR7, HTRA3, HYCC1, IAPP, IBTK, ICA1L, IFIT1, IFT43, IGF2BP2, IGFBP3, IGSF21, IHH, IL16, IL20RA, IL37, IL6, IL7, ILDR1, IMPG1, INTU, IPMK, IQCJ, IRAK1BP1, IRX2, IRX3, ISL1, ISM1, ITGA1, ITGA2, ITGB5, ITGB8, ITPRID1, IZUMO3, JADE1, JAML, JARID2, KALRN, KARS1, KBTBD8, KCNA5, KCNB2, KCNC2, KCND2, KCNH2, KCNIP4, KCNJ12, KCNJ16, KCNJ3, KCNJ6, KCNK1, KCNK12, KCNN1, KCNQ3, KCNS2, KCNT2, KCNU1, KCTD1, KCTD19, KCTD3, KCTD8, KHDRBS3, KIAA1217, KIAA1671, KIAA2012, KIF16B, KIF2B, KIF4B, KIF5C, KIT, KLF4, KLF5, KLF6, KLF8, KLHL1, KLHL14, KLHL4, KLHL41, KLHL6, KRTAP19-8, KYNU, L3MBTL2, LAMA4, LAMP3, LAMP5, LARGE1, LCA5, LCORL, LEFTY1, LGI2, LGSN, LIG4, LIMCH1, LIMS2, LMNTD1, LOC124900286, LOX, LRATD2, LRFN2, LRFN5, LRIG3, LRIT3, LRRC3, LRRC3B, LRRC4C, LRRC8B, LRRIQ3, LRRN3, LRRTM1, LRRTM3, LRRTM4, LSM3, LTBP1, LUZP2, LYPD6B, LYVE1, MACROD2, MADCAM1, MAF, MAGI1, MALT1, MAN1A1, MAP2, MAP3K1, MAP3K7, MAP4K3, MAP9, MAPK10, MAPKAPK2, MARCHF11, MARCKS, MARF1, MAST2, MAST4, MAT2B, MBL2, MBNL1, MBNL2, MBP, MBTPS1, MCHR2, MCUR1, MDFIC, ME1, ME3, MED17, MEF2C, MEMO1, METTL15, MFHAS1, MFSD6, MGAT5, MGME1, MICAL1, MICAL2, MIDEAS, MIER3, MIIP, MIXL1, MKI67, MLLT10, MMEL1, MOGAT1, MRPL32, MRPL46, MRPS30, MS4A2, MSMO1, MSX1, MTAP, MTDH, MTHFD2L, MTNR1B, MYF6, MYH11, MYLIP, MYO10, MYO1D, MYO3B, MYO5B, MYOF, MYOM2, MYSM1, MYT1L, NALF1, NAP1L3, NAV3, NBAS, NCK1, NEB, NECTIN1, NEGR1, NEK10, NEK3, NELL1, NETO1, NEURL1, NFASC, NFIB, NHERF1, NHSL3, NID1, NIPA2, NKX2-6, NLN, NMBR, NMRK1, NMUR2, NOCT, NOG, NOS1, NOS2, NOVA1, NOX3, NOX4, NPM2, NPSR1, NPY, NR1I2, NR3C1, NREP, NRG1, NRG3, NRIP1, NRN1, NRXN1, NSMCE2, NSUN7, NT5C1B-RDH14, NTM, NTNG1, NUDT12, NUDT16, NUF2, NUFIP1, NUS1, NUTM2A, NXPE1, OLFM3, OLIG3, OPRM1, OR10P1, OR1M1, OR2K2, OR2Y1, OR5AN1, OR5D14, OR5K4, OR6B3, OSBPL6, OSR1, OSTF1, OTOP1, OTOR, OTUD4, OTUD7A, OXGR1, OXR1, PABPC4L, PAGE2, PALLD, PALM2AKAP2, PALMD, PALS1, PAM, PAPSS2, PATE4, PAX2, PAXBP1, PBDC1, PBX1, PCDH10, PCDH15, PCDH17, PCDH18, PCDH7, PCDH8, PCDH9, PCED1B, PCLO, PCTP, PDE11A, PDE1A, PDE3A, PDE3B, PDE4B, PDE4D, PDE7B, PDGFC, PDGFD, PDHA2, PDXDC1, PDYN, PDZD2, PDZK1, PEF1, PEX5L, PEX7, PFKM, PFKP, PGK1, PGRMC2, PHACTR3, PHF3, PHLDB2, PICALM, PIK3C3, PIK3R1, PIKFYVE, PKHD1, PKIB, PKM, PLA2G4A, PLCL1, PLCZ1, PLD5, PLGRKT, PLK2, PLPPR1, PLS3, PLSCR5, PLXNA2, PLXNA4, PLXNC1, PMAIP1, PNLIP, PNMA1, POFUT3, POGK, POM121L12, POMP, PON2, POT1, POTED, POU1F1, POU4F1, PPARGC1B, PPFIA2, PPP1R3A, PPP2CA, PPP2R2B, PPP3CA, PPP4R3B, PRDM1, PRDM14, PRDM2, PRDM5, PRDM9, PREP, PRICKLE1, PRICKLE2, PRIMA1, PRKAR2B, PRKD1, PRKG1, PRKN, PRMT6, PROCA1, PRPF18, PRRT1, PRSS12, PRSS37, PSD3, PSMD1, PSMD7, PSME3IP1, PTCD1, PTF1A, PTGER4, PTH2R, PTK2, PTK2B, PTPN22, PTPRD, PTPRK, PTPRO, PXDNL, QDPR, QPCT, QTRT2, R3HDM2, RAB33B, RAB3GAP1, RAD54L, RAD54L2, RAG2, RALGAPA1, RALYL, RAP1A, RAP1GDS1, RAPGEF2, RAPGEF5, RARB, RASEF, RASGEF1B, RASSF8, RBFOX1, RBM19, RBM46, RBMS3, RBPJ, RBPMS, RCAN2, RCN1, REDIC1, REG3G, REL, RELL1, REPS2, REST, RETNLB, RETREG1, RFC3, RFPL4B, RFX3, RFX6, RGL1, RGS17, RGS18, RGS7BP, RHBDL3, RHOU, RHPN2, RIC8B, RIOK2, RIPK2, RIPPLY1, RIPPLY2, RIT2, RNF145, RNF146, RNF180, RNF216, ROBO1, ROBO2, RORB, RPP30, RPTOR, RREB1, RSPH3, RTN4IP1, RUBCNL, RUNX1, SALL1, SAMD9, SASH1, SATB1, SATB2, SAXO6, SCARB1, SCGN, SCN2A, SCN7A, SDK1, SDR16C5, SEC61B, SEC61G, SEL1L, SEL1L3, SEMA3C, SEMA3E, SEMA3G, SEMA5A, SEMA6A, SEMA6D, SEPTIN12, SERAC1, SERBP1, SERPINA1, SESN1, SEZ6L, SGCD, SGCZ, SGIP1, SGMS2, SGPL1, SH2D4B, SH3BGRL, SH3BP4, SH3GLB1, SH3KBP1, SH3RF1, SH3YL1, SHCBP1L, SHISA6, SIK1, SIK3, SIM1, SINHCAF, SIX3, SKAP2, SKIC3, SLA2, SLC14A2, SLC16A12, SLC16A7, SLC17A5, SLC1A7, SLC25A13, SLC25A36, SLC28A3, SLC30A5, SLC38A11, SLC38A9, SLC39A2, SLC44A1, SLC44A5, SLC45A3, SLC45A4, SLC46A1, SLC46A3, SLC4A10, SLC60A1, SLC6A5, SLC6A6, SLC7A11, SLC8A1, SLC8A3, SLC9B1, SLCO6A1, SLITRK1, SLITRK3, SLITRK5, SLITRK6, SLX4IP, SMARCA2, SMARCD3, SMC2, SMIM21, SMIM8, SMLR1, SMYD3, SNAP29, SNRPG, SNTG1, SNX25, SNX31, SNX5, SOCS6, SORBS1, SORCS1, SORCS3, SOX9, SP3, SPACDR, SPAG16, SPAG17, SPARC, SPATA31H1, SPATS2L, SPC25, SPEF2, SPIN4, SPMIP3, SPOCK1, SPOPL, SPRED1, SPRY1, SPRY2, SPRY4, SPTB, SREK1, SRPK2, ST3GAL1, ST6GAL2, ST6GALNAC3, ST7, ST8SIA2, ST8SIA3, ST8SIA4, STAG2, STAM2, STEAP4, STK24, STK39, STYXL2, SUCLG2, SUCO, SUGCT, SULF2, SV2B, SYBU, SYNPO, SYS1, SYT1, SYTL5, TAAR2, TAAR8, TAF9B, TAFA1, TAFA2, TAFA5, TANC1, TAS2R16, TAS2R41, TASOR, TASP1, TBL1XR1, TBL1Y, TBX18, TCF4, TCF7L2, TECRL, TEKT5, TENM2, TENT5A, TESPA1, TEX13C, TFAM, TFAP2C, TFB1M, TGFBR1, TGFBR2, TGM3, TGOLN2, THADA, THAP1, THAP12, THBS4, THSD4, TINAG, TLE1, TLE3, TLE4, TLL1, TLR3, TM4SF18, TM4SF4, TMCC1, TMED9, TMEFF2, TMEM127, TMEM131L, TMEM132D, TMEM185A, TMEM185B, TMEM229A, TMEM232, TMEM233, TMEM254, TMEM60, TMEM63C, TMEM65, TMEM98, TMPRSS15, TMSB4Y, TMTC1, TMTC2, TNFAIP8, TNFSF13B, TNFSF18, TNIK, TNP1, TNR, TNRC6A, TNS3, TOX2, TPBG, TPH2, TPO, TRAF3IP2, TRAM1L1, TRIB1, TRIM24, TRIM33, TRIM42, TRIM64C, TRPC7, TRPS1, TRPV4, TSC22D2, TSHZ3, TSN, TSPAN6, TSPYL6, TTC39B, TTC8, TTLL6, TUNAR, TUT7, TWIST2, TXNDC2, TXNRD1, TYRP1, TYW5, UBASH3B, UBE2E2, UBE2U, UBE2V2, UBLCP1, UGT2B11, UGT2B28, UNC13A, UNC13C, UPF2, URI1, USP12, USP15, USP24, USP3, USP45, USP54, VAV2, VCAN, VIPR2, VPS13D, VPS35L, VSTM1, VSTM2L, VWC2L, WDR72, WRN, WSB1, WWOX, XIAP, XKR4, XPNPEP1, XPO4, XXYLT1, YPEL5, YTHDF3, YWHAZ, ZBTB10, ZBTB2, ZBTB20, ZBTB25, ZBTB40, ZC3H15, ZDBF2, ZDHHC7, ZFAND5, ZFAT, ZFP36L1, ZFPM2, ZFX, ZIC3, ZMYM1, ZNF365, ZNF385B, ZNF385D, ZNF516, ZNF521, ZNF532, ZNF608, ZNF648, ZNF800, ZNF804A, ZNRF2, ZP3, ZPLD1
